Paper: PMC5627917
Gene lists read by software from the paper's tables and supplementary files (Rummagene). Names were converted to human gene symbols, whatever the organism studied; row order is not kept.

Column: pone.0185640.s001.docx-0-Gene_and_Primer_Name
Caption: Gene 6000; Qiagen Inc., Hilden, Germany in replicate. Primers were designed with NCBI Primer-BLAST (**S1 Table**)  Primers in real-time PCR of differentially expressed genes.(DOCX)  Click here for additional data file
Genes (10): CCL2, CD14, CXCL1, CXCL2, CXCL3, CXCL8, FTL, IFI30, IL1B, RAN
